Paper: PMC9844119
Source: Rummagene, which extracts columns of genes from supplementary tables. Genes are given as human symbols even where the study used another organism, and not in the table's order.

Column: tkac057.nxml--Unnamed_0
Caption: methylation and noncoding RNA (ncRNA) editing, all participate in the expression of functional molecules (**Table 1**)  Function and regulation of epigenetic enzymesHMEsHATHDACHDAC9HDAC4SIRT1HMTsSMYD2SMYD3PRMT1HDMsDNA modifying enzymesDNMTsDNMT3bTET
Genes (7): HDAC4, HDAC9, PRMT1, SIRT1, SMYD2, SMYD3, TMPRSS11D
